Paper: PMC2683866
Gene lists read by software from the paper's tables and supplementary files (Rummagene). Names were converted to human gene symbols, whatever the organism studied; row order is not kept.

Column: 1756-0500-2-88.nxml--Gene
Caption: We selected **1**  The 11 genes examined in this studyALDH2EDARF2GRK4LCTRTTNSLC24A5SLC30A9SLC45A2LWSTHEA2
Genes (9): SLC30A9 SLC24A5 RTTN SLC45A2 EDAR LCT GRK4 ALDH2 F2
